Gene lists read by software from the paper's tables and supplementary files (Rummagene). Names were converted to human gene symbols, whatever the organism studied; row order is not kept.

Genes (9): GAPDH, FOXO3, TOMM20, CDK12, PINK1, PRKN, BCL2L13, MAP1LC3A, FUNDC1
Column: CPR-59-e70091-s002.docx-3-Antibodies

Paper: PMC12877948
